Paper: PMC11464852
Source: Rummagene, which extracts columns of genes from supplementary tables. Genes are given as human symbols even where the study used another organism, and not in the table's order.

Column: je-34-526-s001.pdf-2-Unnamed_3
Genes (8): EVC, SYN2, HGFAC, KNG1, ZBTB38, XYLB, GIGYF2, TFDP2

Column: je-34-526-s001.pdf-7-MYEOV
Genes (9): SLC6A1, FAIM2, GAB2, CUX2, ACVR1, RERG, HMGA2, TSPAN9, SOX5

Column: je-34-526-s001.pdf-8-DGKH
Genes (8): DACH1, CEMIP, WDR72, IQCH, IGF1R, GATM, NRG4, SPPL2A

Column: je-34-526-s001.pdf-12-Gene
Genes (5): TCEA3, ZBTB17, ZZZ3, CASZ1, DOCK7

Column: je-34-526-s001.pdf-13-KCNH1
Genes (10): CIMIP6, CYRIB, RCOR3, TFCP2, NFE2L2, LRP2, PSD4, HOXD1, FAP, GCKR

Column: je-34-526-s001.pdf-14-CPS1
Genes (9): KNG1, EVC, IGFBP5, HGFAC, RASA2, SYN2, ILDR1, ACVR2A, ERBB4

Column: je-34-526-s001.pdf-21-IQCH
Genes (8): NRG4, RNF112, SMG6, CEMIP, PDILT, DNAH3, WWP2, IGF1R

Column: je-34-526-s001.pdf-25-Unnamed_5
Genes (6): MLIP, RASA2, TFDP2, MECOM, RPS10-NUDT3, HCRTR2
